Paper: PMC13076202
Source: Rummagene, which extracts columns of genes from supplementary tables. Genes are given as human symbols even where the study used another organism, and not in the table's order.

Column: 44220_2026_608_MOESM3_ESM.xlsx-ST6-Unnamed_1
Genes (1257): NELL2 RABGAP1L AGO2 PRPF3 NDUFS3 TARS2 CBX8 LY6G6F PCDH15 GCN1 ME3 DTD1 PRDM5 ADD1 LAT RFT1 PAX6 GGACT FAT3 DCC TOX PRDX5 SSBP4 BSN GATAD2B WDR6 SEZ6L TEFM RAD51 CPEB4 CSNK2B CYB561D2 DHRS13 RNLS RBM19 DNAH11 TUSC2 PLAGL2 PHACTR1 NUCKS1 KIF3B CNTNAP2 ZNF322 FAM216A BPTF SH2B1 CPSF6 BSCL2 CFAP206 EPHA5 LRRC24 CTTNBP2 MPP3 ARTN TSR1 PRPF40B SFTA2 SIM1 GABARAPL2 CACNA1E NLGN1 GPX1 TOP6BL GRID1 PHF7 CNNM2 KIF26A FAM222B UNC119B KHDRBS2 TMEM161B MST1 ALMS1 DOT1L DNAJC24 PIK3C2G C17orf58 GABRA2 NBEAL1 CYP3A5 SRSF9 TMEM69 HVCN1 BAG5 CCDC71 TMEM132B MACROD2 TMPO CCDC134 PARD3 OR2B2 PRR7 IKZF2 RSRC1 TNRC6B MACROD1 ADCK1 ATXN2L ERC2 NMUR2 PPP1R14B STIMATE MCHR2 CDH18 CDKN2C NFATC2IP IQCJ PSD TRAFD1 RCN1 TLR9 H2BC15 OR4C13 SLC35G5 DLG2 DEPDC1B ZNF75A ARPC1A INA MED27 TTL MSH5 CHD3 HSF2BP ZIC1 CADM2 PFN2 TRPC4 GBF1 HPR SLC17A3 MAPKAPK5 DPYD MARS2 F2 PPP2R5A CACNB4 SPOCK1 WDR38 DENND1B CCDC81 SUOX ZMYND10 RASSF1 ARIH2 USP3 NQO1 VTI1A SNX29 BTN2A1 GCAT ZNF407 ANO10 AS3MT AMIGO3 FBXL17 SLC6A9 CNOT4 HSD17B12 ZW10 LRRC27 ROBO2 LY6G5C ZSCAN23 ERBB4 KLF7 DHODH KANSL1 MAS1L DARS2 ARFRP1 ANKRD54 TOM1L2 EIF3L BRD8 DHX30 ANKRD52 TCTA LSM2 PPM1M PSMG1 PROS1 IMPDH2 TCF4 COQ5 TMEM17 ACAD10 CSTPP1 FEZF1 SLC22A12 C8orf82 PTGER3 SREBF1 CARF CRHR1 ADGRL4 LRFN2 ADAR ELOVL7 PDZRN4 ZNF19 LHX9 SMG6 SEMA3F KLHL29 TMEM116 CACYBP NDUFAF2 DENND4B QRICH1 PPP1CC SPATS2L PKLR UNC5D BTBD1 C15orf40 CCDC88B NPAS3 IGLON5 CFTR NSF SFRP2 ZNF423 PRKD1 TBC1D1 ANK3 B4GALT2 SLC39A5 CACNG1 SLC68A1 INKA2 EED SFXN2 USH2A AGBL1 DAB1 PRKG1 ASTN2 FNDC5 TMEM63C SLC60A2 BARHL2 PARPBP MAPKAP1 DGKZ DPP4 CCDC17 NAALADL2 PKHD1 BAIAP2 SERPINC1 HYAL1 USP19 SLC35F6 NOL4 IP6K1 NUPR1 ASNS OTX2 ZNRF3 NOL9 TXNL4B GPC6 EVI2B ACP1 ADGRB3 MED13L ITGB6 ZBTB16 GAB2 STRN4 RNF19B C17orf75 PNMA2 COG3 ABTB3 HHLA2 RECQL4 DNMT3B METTL16 TG FXR1 OMG ABT1 MAD1L1 CASP7 ATG13 BRINP1 WDR90 ISYNA1 SYT14 NF1 MRPS14 PRKD2 RPL35 CNTN5 NFKB2 SMYD2 AP3B2 PICK1 PDE1C BCL11B ATP2A1 TRIAP1 SOX7 ADGRA1 NYAP2 NKAIN2 SORCS3 HTR1F FAM135B CCDC167 ASZ1 XKR6 MAGI2 CD40 ARID5B MSI2 ABHD17C TNF LSAMP THSD7B GET1 SGF29 BRAP SOX10 PHF20L1 PTCRA TBC1D2 C3orf62 GATA4 CSPG5 SMIM15 BTN3A3 ERBB3 FOXP2 DAG1 TECPR1 DBN1 ERAP2 SND1 SERINC2 HEXD HLA-B ERI1 LY6G6C TFAP2B IFRD2 SLIT2 RPL6 RARB H3C11 MOGAT3 VPS29 CACNA2D1 IDNK EMB ZBED8L B3GALT4 ENO4 PACSIN3 DEF8 CSMD1 CUX1 TMEM200C NAT16 IGSF11 PNMT BTN1A1 MAGI3 USP4 ANKRD26 CAPZA2 TAS1R1 TDRKH ZNF394 IP6K2 BNC1 SORCS1 RHOA PACC1 ATP2A2 PRSS16 ATAT1 THBS4 OR10A6 CTDP1 ZKSCAN2 GPR75-ASB3 CDH13 RPP21 CDK14 ZSCAN9 RHBDL3 KCNMA1 CHRNB2 GPR135 DEFB134 KIF20A LRRTM4 REV3L ZNF276 ADGRB2 CTNNA3 RPS6KA4 ABITRAM PLPPR5 LDB2 HECTD4 MGAT4C POU1F1 HYAL3 STON1 RGPD8 POLR2B TTC29 SRR COA8 GRIA4 PCGF6 NFIA PPP1R18 SEMA3G SUMF1 SLC25A20 SLC4A8 SZT2 DNAJC19 GIPC2 KCNK3 DENND5B CDHR4 MTCH2 NTM FHIT ZBTB3 MEIS2 MTMR9 ZFYVE21 BLK NOL12 SGCD ZGPAT TMBIM6 KLHL18 CYP2J2 FTO TUFM TMEM163 SMARCD3 TEAD1 C15orf61 HACE1 DLGAP1 GRIK2 NEGR1 DHX16 ASB8 ARPP21 ARHGAP1 UBE2E3 MAP1LC3B OTX1 CPNE7 CALB1 MAPK14 PHF10 RAB5B MAP3K20 ARPC3 NRXN2 KLHL21 GPR137 PIGQ TRAF3IP2 ARFGAP2 GSTA4 SMIM19 PMFBP1 RAB19 LUZP2 FGFR1 SLC16A6 CPNE8 NRAP PPP6C ZC3H8 PWWP2A FBXO9 WDR46 CTNNA2 LY75 CAMSAP1 C11orf86 MPIG6B CDH1 PSMA3 REV1 ZBTB37 FURIN RAB7A SLC35B4 ATP5MK ESRRG DEFB116 WFIKKN1 ZNF644 AMBRA1 BTAF1 SLC35A1 MDK KLHL27 UVSSA HPCA RORC ZSCAN31 AP1S1 GPBP1L1 MSI1 CDH23 ITIH3 C3orf38 POLR1B GNAT1 TMEM245 CELF2 FSD2 DALRD3 ZSCAN12 CSMD2 RYR2 TMEM97 SUFU ELP1 RAB40C NOTUM DCP1A SHMT1 LAMB2 SOX5 ZKSCAN5 ARMH4 IPO13 SRSF6 BPNT1 SMIM29 PTK2 TET2 BMPR2 INSYN1 PDE4B IGF1 RPS18 SLC39A1 DBNDD1 SESN2 RP1L1 PRRG4 FLII OR2J2 TIE1 WDPCP PIPOX ARID2 PLEKHA5 DEFB136 CCNJ GABRB1 KCNAB3 RPL23A AFF3 OR14J1 HS6ST3 MDH1 OR11A1 IHO1 DRG2 ADAT1 CIT CD19 PRKAR2A KDM4B CHMP1A GSTO1 ACTR10 PHLPP2 ADARB1 NIM1K FOXO3 PSMC3 ZNF165 FMNL3 SDK1 LSMEM2 POSTN DCHS2 YIPF4 SPNS1 FDFT1 GOLGA1 FBXL16 CNTN4 PRKN ZNF385D DEFB119 PPTC7 H2AC14 NOL4L LINGO4 RPL7L1 INPP4B ARID4A IL23A MAP4 POLDIP2 SPTBN2 NOA1 TRHDE RBM45 C6orf136 DUSP6 ZNF804B ZKSCAN4 TIAM1 DIAPH3 ZFHX4 CACNA1D ZNF536 DLX5 NASP OAZ3 RUNX1T1 PTCD1 UBXN1 PBX1 NRXN1 RNF123 ZBTB46 SLC20A2 ACTR1A BCL11A CILK1 PRKCD CHCHD5 ANO4 NEFM LYN RPL29 PTPRM CYP3A43 RPRD2 DUSP3 ERAL1 PLEKHG5 ALX3 DSCAM OVOL1 UTRN ZDHHC22 C1QTNF4 BRWD1 AUTS2 TNFAIP1 PFKFB2 APEH ENTPD6 ACAD9 TENM2 NAT8 HOMER2 PDAP1 TNKS H1-5 MAPT LRPPRC ELAVL2 NPAS4 RESF1 CLEC18A PARD3B TMEM132C HCN1 SLC30A6 MSRA USP28 UQCC3 SYT12 TNRC6A PINX1 TIGD7 LRRC4 HOOK1 FPGT-TNNI3K SMAD3 CNPY3 LNPEP AFG1L WWP2 DMAP1 UBAP2L IRF2BP2 PITX3 HFE ZFPM2 PTPRD A3GALT2 H4C13 POM121L2 CALB2 AMT SLC4A10 YARS1 OR5V1 ATF6B TRAPPC1 TMEM170B MCRS1 PAN2 CAMTA1 AQP8 IGF1R GSTO2 VPS33B HNRNPUL2 BTN2A2 ARID1B MLLT10 LY75-CD302 RBM6 EXT1 SIX3 PRR35 FMNL2 P4HTM H4C3 CHADL REST MAML3 KCNJ6 SLC45A3 H3C3 ARHGAP27 SLC17A1 TNNI3K HIC1 TBC1D5 ELAVL4 ATAD5 HARBI1 PHF12 RPTOR TAF6 KIF2B DYRK1A IGSF21 MBIP DNAJC11 CS CHMP2B ZKSCAN8 MC1R HOXB7 USP49 OPCML DNAH8 FAM186B ABHD16A PTPN23 ZAP70 DNAJC1 SMARCC1 PIGL ASPSCR1 NRXN3 CHEK2 ZIC4 CTNNAL1 AGBL4 MSH6 ATP6V0B HSPA5 LINGO1 ZKSCAN1 CHD9 POFUT1 BMERB1 CAMKV PRAG1 SCAP BAD ARL3 NCKAP5 KCND2 GTF2H1 TMEFF2 ITIH4 DLX6 CNTNAP5 DOCK4 MYO15A OR12D3 ZNF789 C8orf88 H1-6 RASL10B PIK3R3 TMIGD1 NCOA5 ZSCAN16 TMEM267 SHTN1 RANBP17 LRRC14 HMGA1 KLC1 CUTA CYP17A1 PLXNA4 TRIM40 EEF1AKMT2 RMDN3 CD47 PCCA RORA ARL17B TAC1 ARPC1B TERF2IP GUCA1C DPEP1 SMPD3 FES SHKBP1 HYI NICN1 C1orf87 NBEAL2 RABEPK TAFA5 PLD5 MED8 FBXO31 KLF17 VMA12 HMGN1 TNFRSF6B ZBTB9 BEND7 LGR4 TM9SF4 KIAA1328 PTPRG ANKUB1 CUEDC2 FAM167A NFAM1 BNIP3L GMPPB H4C8 NHSL3 MORC1 CYP21A2 ACYP2 SAXO2 UNC79 C1QTNF7 DXO TM6SF1 MPL TCERG1 MRPL43 TRIM27 ZFHX3 DACH1 EHBP1 PLCL1 PKP4 USF2 CRTC2 S100PBP ACTN2 PCLO PDE4D CACNA1C FZD7 PXDNL RIIAD1 STK32C SETD2 NLRC4 PHYHIPL GPR19 AKIRIN2 AHCYL1 GLIS3 PTPN1 GNAI2 FLRT1 MYO18A TTC9C CLU ZNF655 KCTD7 GRM7 HTR1B SPG7 TMEM71 ST3GAL3 SALL1 SEZ6 IP6K3 PLD1 POFUT2 TRAIP SUCLG2 PCDH7 ZNF652 TRIM39-RPP21 CRB1 ANKRD11 MEF2C SLC2A4RG ATXN1 ASXL1 ZNF207 PHF1 ITPR3 VWA7 SIPA1L2 CCSER1 NMI ZCCHC7 TPM3 RAD9B KIRREL3 NOP14 GABRA4 CSKMT NPM1 TNR GABRB2 NAA25 ALKAL2 CELF1 RBM43 ZNF654 KCNJ3 MAU2 TANK RBFOX1 MTFR1 TAT CHST10 VARS1 SGCE HLA-G CLIC1 SPATA33 PSME4 AKT3 ELMO1 TOP2B CPNE4 BUD31 PHACTR4 COPZ2 BDNF STAT2 KDM4A CNTNAP4 TSPAN2 GRK6 ANKS1B LRRC4C NCAM1 HIVEP1 H3C12 ISL1 GRM8 VTN ITPRIP NINL VPS54 PFDN1 IRF2BPL QKI TCTN1 NFYC RASGRF2 C22orf23 CD300LG LLGL1 FAM216B PPP1R16A DUSP11 CPSF4 METTL15 TGFBRAP1 NUP210L PBX3 ESAM TRNAU1AP CDC23 H2BC13 ST6GALNAC3 LHCGR RAB2B ESR1 GRID2 PPP1R3B RBM14 BTBD9 NKAPL MFHAS1 KCNH3 TMEM115 PTPRN2 TRIM26 HDGFL3 CHDH SARM1 PHF13 NOVA1 LMO3 BORCS7 MST1R STIP1 KLHDC8B IQCH PDE11A PSMD14 SORL1 LYZ RABGEF1 SNRK SEMA4G TRAF4 NOB1 PGBD1 BAIAP2L1 TRIM8 BANK1 FAF1 IMMP2L IL2 GRIN2A IFT20 SNTG1 CDC20 ATP5MF-PTCD1 LONRF2 ATP5MF CIMIP7 NSUN3 RABEP2 LIME1 PRMT8 ZNF263 DPYSL2 CADPS2 AP2B1 TRIM31 AP1G1 NFAT5 MICALL1 ACADS WDR24 HP TNXB SLC14A2 PTPN11 TRAF3 PSMD11 STON1-GTF2A1L PIP4P2 SKAP1 CIPC DDX19B PLEKHM1 H2BC5 KIF1C CREB3L1 ZNF23 SLC26A7 TUBB LRP1B WASHC3 MTX3 MKRN1 HIVEP2 PLCB3 KIF9 DRD2 PPARG DRC4 EYS STK39 FAM13C PWWP2B CHCHD3 ZBTB22 DPP10 WDR12 MDGA1 ADAP2 ALS2CL MUCL3 STRIP1 ELL UBA7 LZTS2 PNPO AAGAB AP4M1 WBP1L TRIM39 LST1 ASPG STAM2 SLC1A5 PEG10 WNT3 ORC3 BTN3A2 LY6H L3MBTL2 LCA5L KPNA2 JCAD XRCC3 COQ10A SCML4 H2AC6 ZNF184 GALNTL6 SCAND3 RPH3A H2AC16 MON1A CCDC24 NUP37 GLRA3 GINS1 HPS5 KSR2 UBE2E1 KIFC1 ERMARD KARS1 SP4 RPUSD2 PHC2 ELOVL1 NDFIP2 CAMK1D MAST2 TCAP MCTP1 ZNF408 UQCC2 SLC39A13 TAF12 EPHB1 VPS9D1 EFNA5 TMEM248 WHAMM CA10 H4C1 PRDM16 SPPL2C SPAST MAP2K5 IQCJ-SCHIP1 RBM5 DYNLL1 PTPRF DNAJC3 HELZ GPN3 MARK3 EXOC4 SLC75A1 RHOT2 GPANK1 SCAI TCF20 ARPC5L CDH12 WDR27 PCDH9 BIRC6 CGGBP1 FOXP1 SIKE1 NT5C2 LARP4B EP300 ZBTB20 MYT1L SPI1 NRGN LAMA2 CUL3 NBN KNL1 HOXB3 NECAB1 TSLIG2 SGIP1 ERP29 SFMBT1 GAPVD1 JADE2 SCN2A SULT1A2 KCNIP2 ALDH2 MSANTD4 PPP1R13B CABP1 RARS2 ARHGAP15 TTC1 STUB1 ERCC8 STH CHRM4 ASCC3 PTPMT1 ZSWIM6 STIMATE-MUSTN1 BNC2 FKRP MRPL9 SLF2 ERICH3 ZKSCAN3 HMGN4 TRIM38 KCNQ3 CMTR1 DYNC1I2 FDPS ARL13B SYNGAP1 DCDC1 CDH8 ICA1L MET SLC24A3 PLCL2 SEMA6D LIN7C ADGRL3 POLR2F BRI3

Column: 44220_2026_608_MOESM3_ESM.xlsx-ST6-Unnamed_9
Genes (1070): MCTP1 ATP5MK PFDN1 PRKN UQCC2 SND1 PAX6 TMEM63C TRAFD1 MSI1 SLIT2 KLHDC8B GPR135 CA10 COPZ2 FDPS AHCYL1 OTX2 RESF1 SH2B1 CPNE4 HPR JCAD CAMK1D COQ10A SDK1 IRF2BPL NAT8 USP28 PARD3 TRIM27 CDH13 ARL3 RNF10 BTN2A1 IGSF21 KCNC2 FAF1 LST1 PNMT CDC20 UVSSA GRIA4 B3GALT4 TCAP ZNF408 KPNB1 CDH23 AMIGO3 RASL10B NCEH1 HIVEP2 CPNE7 NICN1 ZC3H8 QKI H2AC14 LRFN2 SPOCK1 TMBIM6 ABTB3 ZKSCAN5 ELAVL4 CTTNBP2 ATP6V0B TMEFF2 EP300 NDUFAF2 ZNF789 PIK3C2G RPH3A PIGQ ATAT1 LZTS2 NKX1-1 CELF2 PCCA MAML3 SLC39A13 PROS1 TRIM26 MRPL43 SMAD3 DAG1 PDAP1 LSAMP BPNT1 FPGT-TNNI3K GET1 TRIM38 GMPPB AMBRA1 ALX3 ZSCAN9 ANO10 SNTG1 ELOVL7 IKZF2 TRIM31 APEH LONRF2 TFAP2B ZC3H12C C15orf40 ZBTB22 SPI1 LRRC27 MYO15A NOTUM HOXB3 C2orf69 SLC45A3 HEYL BSCL2 PWWP2A ABITRAM PFN2 SARM1 UBA7 TLR9 HACE1 MDH1 SLC4A10 CCNJ ZKSCAN4 ZMYND10 TNF TEAD1 LY6G6C PINX1 NLRC4 HIC1 GABRB2 RABEP2 IL23A AFF3 SEZ6 LRRC4C CTNNA2 ZKSCAN3 CHDH TAFA5 REEP1 FEZF1 VWA7 NRGN PGBD1 NPM3 ZSCAN31 PNMA2 GSTO2 USP3 TUBB NOVA1 RBFOX1 JADE2 BCL11B NAA25 CGGBP1 DPYD ATG13 ALS2CL DCDC1 CCDC24 OR2B2 PARPBP OR12D2 FAM167A SRSF9 A3GALT2 SORCS1 LAT ZSCAN23 FES PIGL RBM5 SZT2 STUB1 CNNM2 SLC17A3 TRAF3 MKRN1 SNX29 MAP4 LCA5L SFTA2 NUPR1 SLC16A6 ORC3 DOCK4 SMYD2 CRHR1 TIGD7 CMTR1 MTMR9 DNAJB1 UTRN DLG2 CNTNAP5 PRDM5 UNC119B TDRKH NQO1 KCNJ3 SEMA6D CHADL MED8 GPR75 RANBP17 FBXO9 GCAT PTPRG PHF13 RIIAD1 SLC68A1 CBX8 MAPKAP1 BRINP1 ATXN2L MEF2C FBXL16 NTM PRR35 TSLIG2 TRHDE LUZP2 LRGUK KLHL21 PTPRF NDFIP2 DEPDC1B SMARCD3 S100PBP CADM2 KANSL1 SESN2 SLC22A12 ESAM POLR2F SLC20A2 KLHL27 NRXN2 CIMIP7 MFHAS1 ZBTB9 GPANK1 ASB8 INA ARID1B TMIGD1 TXNL4B BRI3 CS FGFR1 C1QTNF4 GRK6 C11orf86 CABP1 IGSF11 ACTR1B DXO PLCL2 TM9SF4 MACROD1 UBXN1 CAPZA2 HLA-B BCL11A EXT1 PTPRN2 RAB40C CACNA1D ERI1 WWP2 MUSTN1 ANKRD54 OPCML KCNA4 ZNF75A AP3B2 ITGB6 GPC6 INPP4B DBNDD1 UQCC3 TMEM132B MSRA ZFYVE21 CNOT4 TROAP PARD3B PMFBP1 SORCS3 PRR7 RHBDL3 ZNF385D MAST2 TENM2 LRPPRC DNAJC19 CLU ARFGAP2 TMEM161B H3C11 ZBTB46 BTN2A2 LRRC14 CDH12 ZBTB20 ANKRD52 CYB561D2 THSD7B LINGO1 FOXP2 CACYBP ATAD5 VPS33B CACNA2D1 NSF C8orf88 NHSL3 SREBF1 CLEC18A ZBED8L MRPL33 ASPG STAM2 TMEM163 EIF5B SLC35G5 DHRS13 ZFHX3 CAMTA1 PBX3 HOOK1 NKAIN2 LY6G6F AP2B1 RNF123 EXOC4 PRDX5 NBN FBXL17 KCNE1 COQ5 TM6SF1 FAT3 CDH1 ZAP70 TNFAIP1 CASP7 CSKMT TTC9C HNRNPUL2 METTL16 HIVEP1 FTO TRAF3IP2 MAGI2 HDGFL3 ZNF655 LRRTM4 MLLT10 DLGAP1 SCAF11 H2BC13 NLGN1 AGBL1 RABGAP1L MPP3 PPP1R16A JKAMP TSPAN2 RUNX1T1 UNC79 OMG FBXO31 NBEAL1 ARHGAP15 NFAT5 GGACT H2AC16 RBM43 TRPC4 CD47 CUL3 C17orf75 PLXNA4 NYAP2 VMA12 DUSP6 MTFR1 ADARB1 HCN3 DHODH RABEPK FDFT1 ZNF394 C15orf61 TRIM8 NFKB2 SMARCC1 ATAD2B SGMS1 ARID2 MST1R SPG7 KIF2B CILK1 BIRC6 DEFB134 SHKBP1 SLC6A9 PLEKHG5 NASP ICA1L ASTN2 PKHD1 NRAP C3orf62 PBX1 HOMER2 KIF3B MAP2K5 ASB3 CAMSAP1 SGCE MAPT POLDIP2 ACYP2 RSRC1 ADCK1 EYS SUOX FKRP TMPO SETD2 POM121L2 ZNF322 IGF1R XRCC3 AS3MT ZKSCAN8 LRRC4 PHLPP2 CHCHD3 TBC1D5 ATP2A1 ANO4 LRRC24 GPR137 NECAB1 MAPK14 ELMO1 USP19 MAP3K20 RASGRF2 BDNF STK32C OVOL1 NUP37 OTX1 GPR19 NF1 PAN2 DNMT3B ATP5MF NMI PRDM16 KCTD13 MPIG6B IFT20 SLC30A6 HYAL2 PDE4D SEMA3G ZCCHC7 INTS5 TOM1L2 ENO4 TAF12 CLIC1 ASXL1 FAM135B HYAL3 RPUSD2 NFIA GRM4 SCML4 H4C13 NT5C2 DHX16 PSMD11 UBE2E3 MAD1L1 MED27 FXR1 PRAG1 ARHGAP1 MED17 CIPC ACTR10 CEP295 PHC2 CPEB4 ESR1 NFAM1 FAM216B POSTN SPATA33 CHMP1A MTX3 PRKG1 TOX DPEP1 KCNK3 NRXN1 CNTN5 RECQL4 H1-5 RMDN3 DPYSL2 CHST10 CLK2 SCAI PTPRM SRR PPP6C LSR CCDC71 SFXN2 RBM6 RPL6 MCRS1 P4HTM MSI2 NCOA5 FMNL3 TMEM17 MST1 YARS1 TUFT1 IP6K1 PGAP3 USP49 ABHD17C SGIP1 LAMA2 ACTR1A OR5V1 OR14J1 PSMA3 ADGRB2 BSN PDE11A BNC1 PDE3A TCF4 NOB1 LMO3 PHYHIPL NCAM1 WDR12 DEFB116 EHBP1 TMEM116 TSR1 TCF20 MACROD2 ATPAF2 OR2J2 HFE CDK14 CIT ABT1 ERAP2 PCGF6 PSME4 TERF2IP DHX30 TRAIP ELAVL2 CHEK2 GLYCTK RAB5B SLC24A3 PLD5 HELZ PRKD1 CHRNB2 DNAJC11 CTBP1 PPP1R18 BTBD1 WDR90 TOP6BL USF2 RAD51 WDPCP ZNF423 RPP21 PPP1R13B BAD EMB ARID4A LSM2 MCHR2 NAV3 ADGRB3 TAF4 GATA4 BNIP3L PIPOX STRIP1 IMPDH2 IQCJ AGO2 SOX10 ZNF654 TOP2B KIF26A GPATCH8 ERBB3 PCLO CALB1 FNDC5 OAZ3 ADGRL2 SYT12 VTN KCNH3 CSMD1 GBF1 STIMATE SPAST PDE1C WDR38 PWWP2B TAS1R1 PSMG1 GID4 GIPC2 SERPINC1 CUTA NOL9 ATF6B TNKS IQCJ-SCHIP1 HTR1F DENND1B LY6G5C GSTO1 RARB ZNF536 DEFB136 BMPR2 STON1 ITIH1 PRKAR2A ZBTB37 PITX3 SPNS1 CFTR SNRK IP6K3 GNAI2 RHOT2 RAB7A TNNI3K PCDH7 PKLR SFMBT1 SUFU MED13L IHO1 RHOA ZNF207 BAIAP2L1 GABARAPL2 XKR6 OR11A1 PTCD1 BNC2 DCP1A SLC35A1 DRC4 CHCHD5 DYNC1I2 REST SLC39A5 RYR2 TRIM39-RPP21 SLC60A2 DOT1L GATAD2B AP1S1 PRPF40B LARGE2 CYP3A43 BTBD7 ARMC1 PPP1R14B CPSF4 SEMA4G ZSCAN16 HS6ST3 CADPS2 HARBI1 FOXO3 NSUN3 RARS2 KIF1C FAM186B HNRNPA1 CUEDC2 GPBP1L1 FAM193A H3C12 SCAND3 CYP2J2 CACNB4 HPCA IFRD2 RPL35 SULT1A2 CHRM4 ERP29 ASPSCR1 H2BC15 SMIM19 ZNF165 TBKBP1 RASSF1 SLC25A20 INSYN1 GRID1 PPM1M CREB3L1 RBM19 TECPR1 CYP3A5 TPM3 ERBB4 ASCC3 EED DRC3 KCNJ6 MICALL1 SIPA1L2 DNAJC1 WASHC3 CACNA1E WDR6 ZNF652 GPR75-ASB3 GOLGA1 THBS4 U2SURP LSMEM2 PCDH15 STIMATE-MUSTN1 ARPC1A CD40 CYP3A4 CSNK2B ROBO2 UNC5D CNTNAP4 PXDNL SMPD3 ADAP2 SMIM15 TNRC6B CTNNAL1 C1QL4 GSTA4 EFNA5 FAM222B RP1L1 C1orf87 TGFBRAP1 DBN1 PTCRA GABRB1 PHF12 IGF1 PHF7 TMEM200C GRID2 MORC1 CALB2 LAMB2 GPX1 REV1 PICK1 NOL4L PPP1R3B WDR27 PLCB3 GNAT1 DENND5B L3HYPDH KCND2 KNL1 NAALADL2 SLC16A10 ARL17B RFT1 HPS5 HLA-G UBE2E1 IQCH ARIH2 HMGA1 ARPC1B ERICH3 HYI HHLA2 BTAF1 RGPD8 LY6H RPL29 DCC POFUT2 CHD3 ACTN2 KARS1 DLX5 C17orf58 MPL PSMA6 SHMT1 CDHR4 ELL PTPRD BTN1A1 SOX5 DRG2 HSPA5 CDKN2C EIF3L KDM4A LTB NEGR1 ARID5B CNPY3 CNTN4 VARS1 ESRRG BRWD1 GAPVD1 C1QTNF7 WNT3 CSMD2 SCYL3 VPS54 ZSCAN12 WFIKKN1 SYNGAP1 DPP4 OR12D3 MDGA1 PHF20L1 PLCL1 GRM7 NFATC2IP HP SHTN1 CSTPP1 TRIM39 TMTC2 ATP5MF-PTCD1 OSBP2 RBM14 PACSIN3 KDM4B POLR1B ZIC1 ADAT1 SIX3 KIAA1328 OR4C12 SOX7 BLK LNPEP RPL7L1 WBP1L AKIRIN2 BTN3A2 DEF8 GALNTL6 TNXB TRAPPC1 ZW10 AUTS2 MARK3 ASZ1 TTC29 MSH5 B4GALT2 UTP25 LYZ CCDC81 MGAT4C AMT NPAS3 L3MBTL2 ERCC8 NBEAL2 LINGO4 KLHL29 TBC1D2 SEZ6L SLC1A5 F2 ZNF202 RPS6KA4 CNPY2 CAMKV SCN2A SLC26A7 LIN7C BMERB1 CCDC88B ERAL1 NAT16 ST3GAL3 DGKZ TBC1D1 PLEKHA5 CYP17A1 ZFHX4 TMEM71 CD19 BPTF ARMH4 WDR24 GABRA2 RNF19B MEIS2 PTPN11 CPNE8 GRM8 RAB19 BORCS7 SGCD PPARGC1A DIAPH3 POU6F2 HP1BP3 ZNF19 CUX1 BAIAP2 DALRD3 FAM13C FURIN TTL RBM45 CARF GUCA1C PRKD2 MYT1L TMEM97 CCSER1 MDK STK39 YIPF4 RORA HCN1 BTBD9 IMMP2L ZIC4 PFKFB2 C3orf38 FHIT LRRN4CL SIKE1 ZNF263 CHMP2B IPO13 PHACTR1 BTN3A3 HYAL1 REV3L MRPS14 SEMA3F HMGN1 PRORP PSD PLD1 ANKS1B CCDC167 AQP8 STAT2 FOXP1 MON1A AP1G1 ZBTB16 PHF1 PHF10 AAGAB CERKL NPM1 HECTD4 CDH8 TCTA ITPR3 CTDP1 GRIN2A BUD31 TNRC6A ITIH4 PIK3R3 GRIK2 NRXN3 ZKSCAN2 POU1F1 ADD1 DAB1 NKAPL ABHD16A H2BC5 ZNF23 TMEM69 QRICH1 KLF7 STON1-GTF2A1L TEFM SSBP4 NUCKS1 TYW5 AFG1L AKT3 C22orf23 PTK2 DLX6 VTI1A PRKCD ZDHHC22 DPP10 PSMC3 SMIM29 ISL1 ZNF407 ITIH3 CHD9 ALMS1 CCDC17 PLAGL2 PDE4B TRAF4 USP4 TMEM115 PIP4P2 KPNA2 PCDH9 SGF29 BEND7 SMG6 CTNNA3 TIE1 SLC14A2 HMGN4 CPSF6 H3C3 CSPG5 AGBL4 SORL1 ARTN ARPC5L

Column: 44220_2026_608_MOESM3_ESM.xlsx-ST9-Unnamed_1
Genes (706): NRG1 SGCA SLC2A6 RALGDS TNKS ABCC5 IFIT5 SPTLC1 CHDH RBM26 ULK4 GALNT7 C4orf33 PNO1 NDST3 CFAP97D1 TPGS2 LRRC2 GKAP1 NMT1 OVGP1 RIF1 RPA1 RIT2 WWP1 CYB5R3 WDR41 STK31 RMC1 EPB41L5 SIPA1L3 C12orf43 LEPROT SPPL3 RPAP1 GSTO2 GALNT6 ARHGAP27 DNMBP SLC25A29 GPR151 NAA25 NKAIN1 MAPK13 PIGX SYT14 SPATA3 ACAP2 MRPL48 TUB SYNE2 PDE7A METTL22 TIMM10 FUBP1 SH3BGR ZNF512B PLEKHH1 LYRM4 PICK1 THBS3 LOC107984876 PCDHA11 GLTP MLST8 RELCH COMMD5 RRP7A HAX1 BMP8B FGL1 PTDSS2 ZIC4 SFXN2 ELAC2 SOST AMZ2 SPON2 WDFY2 BOLA2 RHBDL3 KHDRBS2 PITRM1 LY75 MRPL35 ATRIP PACC1 ZNF202 FEM1C NPIPB9 LRRC56 FRRS1L DHRS7 SPIRE2 ULBP2 PSMB1 PYDC1 CENPV VTN GUF1 TNFRSF25 TTC12 SLC16A8 GABPB2 CIAO3 SLC12A8 ZSCAN21 PEX6 CD164L2 BID PCDHA5 TRMT61B RAB40C CDK10 ANKS1A COX7A1 ZNF454 NEGR1 IGLON5 PSTPIP1 PAIP1 PLA2G12A RETREG1 ARHGEF12 NBAS CISD2 DMGDH STRC SFI1 CNTLN C5orf63 NOTUM SPATA33 FRA10AC1 TMPRSS7 SLC9A8 FAM153A RPL8 SLC38A8 FAM193B CAMTA1 GATB GBX2 SDCCAG8 LSM6 ROM1 ATXN7L3B PGAP3 GTF2A1L B4GALT7 PEAK1 DDX42 INPP5E SLC37A3 GOSR1 RPS23 ZC3H8 SLC25A17 COA8 HMGCLL1 LYG1 TXNL4B NSUN2 GPR135 SH3D19 TRIM63 BBS4 C5orf34 EBAG9 GPSM1 TMEM225B TSPAN18 CAMLG PPFIA1 MTIF3 MEI1 ACSS1 PCGF3 LYN ZNF236 NDRG4 ELMO3 PDE1A ANKRD36 CRAT ZDHHC6 GNPDA2 SLC39A10 YWHAZ GOLGA8H ACTN2 KLC3 WFIKKN1 ZNF517 LRIT2 SERPINC1 WBP2 KCNJ6 RNF4 RAB43 OLFML2A PLEKHM1 EXTL1 GTF2H1 SH2B1 MUC20 MC1R CCDC190 ADCY10 SP1 ALG8 IFT27 PRR13 GNMT VAPB WDR27 POLR2M UTP23 RPF2 C15orf40 NEIL2 ANKRD12 AKAP8 ARNT DCHS1 STEAP2 TIGD5 FMNL3 ADAM15 GLRA1 ITIH4 CDC7 VIM TUFM UPK1A PNOC DUS2 TMCO1 TAS2R4 TKT TOP6BL LURAP1L NARS2 DHRS4 MIS12 PRRX1 SMIM45 ALKBH5 PRKCD GDE1 EIF3C LYZ HPS4 BGLAP MUTYH WNT2B SMAD4 ALMS1 LACTB MAP1LC3B THRSP POLR1A ZNF251 SHROOM3 MAPK14 PFKM FCER1A TARS2 PTDSS1 PCDHA6 ZNF211 PPP3CC TMEM260 OVOL1 MYADML2 PRKRIP1 PPM1M ASTN2 STYXL1 STAT2 PCNX2 TRIOBP DZANK1 NCMAP MAP1LC3A C1QTNF4 TMEM120B YEATS4 TMED9 TRIM35 IFT46 PCDHA3 WNT5A DDO KHK PLEKHG5 TOX4 C3orf52 RPL7L1 ZNF181 CDH1 LEMD3 GPR27 CHMP1A SCN1A WASF3 KANSL1 IL12RB1 ZNF263 HLA-DOB RAC1 ABHD12 SPAG9 HOMER2 NLRP1 PCNX4 ACTR1B ZBTB4 RPL12 MYO15A COX16 NPIPB6 RANBP17 EMILIN3 ELP1 SMIM8 YPEL3 ANKRD45 EIF3E CTSC PTK2 CFAP74 OGFOD3 METTL16 PIK3CD ATP8B3 MISO1 C17orf107 ARPC5L PLEKHD1 MIX23 IKBIP BICDL1 PPP2R2D WNT7A TAFA1 ALOX5 PDE2A A4GNT ZSCAN29 L3MBTL2 IMMT PCDHA8 NIPSNAP3A MAP3K3 DNMT3B LGALS8 PRPH BTBD2 ZNF44 ZNF623 MGRN1 GMEB2 THG1L HSDL1 RERE CDX2 MRPL43 CKS2 MPP2 FBXO42 GPC6 ZSCAN23 AKTIP ACTR10 PEX11G DNAH1 DRC8 RIT1 GOSR2 MTCH2 MXRA7 BRI3 PLEK RECQL4 USP35 NAP1L5 RBM19 DNAH7 SLC9D1 GRIN2A C17orf67 E2F1 PACSIN3 ZP2 SLC9C2 CRLF3 PLOD1 HACE1 FABP3 PRDX5 COX6B1 GABBR1 PPP1CB CNTROB PCDHA10 ZBTB32 ACTR8 TYW5 PDCD2 LRRC1 ARFRP1 OAF ARMC1 KDSR ZNF34 TRPM3 VPS9D1 TMEM184B GSDMD ACP3 PTGR3 OLA1 ITGB6 ASB18 SCAP GCAT THSD7B COMMD7 LARP6 ZDHHC3 FOLH1 TFEB SULT1A2 CCDC25 ITIH2 ZNF529 GAPVD1 C11orf24 BHMT PTPN4 POMGNT2 OMA1 AP3B2 NEMP1 CWC15 MMRN1 CHKB ARTN AACS ACTR5 NMT2 SPTSSB GPX1 BHLHA15 STAG3 LRP8 DIAPH3 TMEM106C PHLDB1 PTPA DEMA1 BEND7 TTC19 CHPF2 GCC2 TFIP11 CATSPERZ PPIE DYNC1I2 ZC3H7B GNPAT CORO1B CCDC88B FBXO31 MYO18A TSKU WDR90 RWDD2B CYSTM1 RIC3 ZNF140 MAPK3 SSRP1 CAMK2N1 KLHL29 SETD6 KCNAB3 NOB1 M6PR PCCB GDI2 SH3BGRL2 CASP7 CSGALNACT2 SMIM26 REXO4 PSMG1 UROC1 SUSD1 SPTBN4 HPR IL33 TTC28 CDHR1 TTLL6 GHRL HPCAL4 CUZD1 ZKSCAN8 STON1-GTF2A1L PLPP5 SCG3 ABITRAM AMZ1 EDEM2 TDRKH GRK4 CD46 PPP4R1 NBEAL2 MRPL55 POLR1H ANXA3 NSF ALS2CL VAMP2 ALDH16A1 CDH12 INPP5B PTBP3 PDZD7 POLR1D SMTNL1 ZCCHC17 SNPH CHST10 TMEM25 LHFPL6 ZFP90 LMF1 SYT3 EFCAB13 L3HYPDH UPB1 PHACTR4 SCLY ATP5MC3 TTC9C ARHGAP19 REEP1 CALCB FAHD1 GANAB PROCA1 CCDC158 UTP25 PEX7 MRPL34 TMEM132E ALKAL2 RMDN1 KCNT1 AKIRIN2 MSH3 YIPF7 EFNA1 GNL2 COQ5 MPHOSPH6 BAIAP2 TRAF3 ZP3 UVSSA PPP6C TAP2 MEIOB ZNF273 DISP2 CDK14 TDRD9 ILRUN SULT1A1 CSDC2 CYBRD1 LINGO1 LRFN4 MAPRE2 MMD POLR3H PYROXD2 UBE2W PSRC1 AP2A2 BCAP29 CTNNAL1 BEGAIN WBP2NL SMIM19 UBAP1L WDR86 NPIPA1 NPM3 B3GAT3 KDM7A MICALL1 CENPQ PRMT7 ANKRD10 SUMF2 CCT8 CWF19L1 HEATR5A LEPR CZIB FIBP INO80E TXNL4A PCDHA9 PCK2 SLC35B4 MMP17 NRAP PEBP1 FAM194C CDC14B KLHL36 TRIM72 CTSS CNOT6L PPP1R14B G6PC3 HAGH LY6H GMPPB UCK1 SDHAF4 NAT8 WASHC2C KMT2B ACADS TOM1L2 CCDC174 SLC2A4RG MAGI2 STMN3 PCDHA4 NFRKB RESF1 DHRS4L2 ANKRD36B AMT SRR DPYSL5 CASP6 FAM110D IQSEC1 LLGL1 SEMA4D MED10 MTFR1L HPS5 ZNF646 ZNF419 SLC51A ANKRD26 TRIM47 NMUR2 NPC1 WNT3A KRI1 NARF DDHD2 ZAP70 PACS1 LPCAT2 BRD3 CACNB2 NMNAT2 CHRFAM7A LRRC37A2 SCPEP1 PAFAH2 NAA38 FASTKD1 H1-7 RNF144A NPIPA5 COX7A2L PIERCE2 SPEF1 SYNM CPSF4 NOS1 AFG1L AP4M1 BNIPL PSMG4 MKRN2 ARL17A GTF3A SLC25A12 SLC2A4 ZNF853 ANKRD7 ARL17B

Column: 44220_2026_608_MOESM3_ESM.xlsx-ST9-Unnamed_16
Genes (624): LRRC37B PICK1 GPSM1 NPIPB9 MPHOSPH6 CDC7 B3GAT3 PTBP3 ESYT2 BAIAP3 DYNC1I2 RHBDL3 RECQL4 DHRS4L2 GTF3C5 CLYBL SLC25A29 COX6B1 PCDHA11 AKIRIN2 ACTR5 DDO IKBIP AFF3 CHDH CHPF2 BRI3 LRFN4 WASHC2C SMIM45 GMPPB PCDHA10 RIC3 AACS SLC37A3 TMED9 COX16 KLC3 ALS2CL HPR GLTP CAMLG FHIP1A C12orf43 COX7A2L RMC1 SHROOM3 NAT8 HYAL3 KCNJ6 GPR135 VIM ALKAL2 ACAP2 RIT1 CISD2 BNIPL ANKRD10 PCDHA8 ASTN2 ZNF646 SMAD4 FAM153A PVRIG MAP1LC3B MGRN1 SLC41A1 PDE1A VTN NOB1 PCNX4 GKAP1 ULK4 WNT2B ZNF251 YIPF7 TXNL4B SMYD4 GSDMD CYBRD1 STAG3 RIF1 CEP41 ETFDH TUFM NSUN2 SLC25A12 TMEM63C FTCD MIX23 PLEK GMEB2 PEX6 POLG PTDSS1 UPB1 SYT14 ZIC4 CYP2D6 TAP2 EFNA1 BID SSRP1 COG3 GABPB2 GLRA1 MAPK3 PCDHA1 NEMP1 ZAP70 CHN1 OVOL1 HAX1 AKTIP ABHD12 CCDC190 CNTLN MICALL1 HEATR1 WASF3 EFCAB13 RALGDS RNH1 GPC6 CHRFAM7A TRIM35 SLC35B4 ALMS1 B4GALT7 AP2A2 NPIPA1 PCGF3 BAK1 KCNT1 PTPA PCDHA2 NAA25 COMMD5 STRC SOST METTL22 FUBP1 GHRL SFI1 DDHD2 RWDD2B PTK2 PITRM1 UTP25 PEX7 NPIPA5 NSF ITIH2 ATP5MC3 ALKBH5 OAF KCNC4 BCAP29 GRK4 MAPK13 TMEM106C MXRA7 CTNNAL1 PCDHA4 UPK1A SMIM26 IQCB1 ITGB6 COMMD7 PTPN4 CSDC2 ARL17A NAT16 YPEL3 C17orf67 PRORP SPIRE2 E2F1 WWP1 PTDSS2 ILRUN RRP7A PFKM EIF3C ACADS GRIN2A FIRRM LY6H TRPM3 PRPH CKS2 EIF3E RPL8 LGALS8 MGAM SCG3 RCAN1 CNTROB MED10 MPZ PCDHA5 VAPB MSRA TDRD9 ACY3 PEAK1 DISP2 WNT5A ELMO3 SUSD1 THSD7B CATSPERZ ARPC5L POLR3H GNMT WDFY2 SULT1A1 PSMB1 LEMD3 ZNF263 NOTUM PYROXD2 NUDT16L1 PDZD7 SMIM19 NPIPB6 PNO1 MMP17 MYO18A L3HYPDH IGLON5 HAGH SCN1A METTL16 UTP23 VPS33B SGCA C5orf63 POMGNT2 PRMT7 NUDCD2 LACTB SLC39A10 MMD ZNF333 BOLA2 ZNF454 MAPK14 AMZ2 CCDC158 ZSCAN29 CWF19L1 EPB41L5 PLPP5 BHLHA15 GCAT CASP7 TTC19 PPM1M NEGR1 CRAT YEATS4 ARMC1 TPGS2 GTF2H1 DUS3L ERAP2 RBM19 CCDC174 SNX27 WFIKKN1 TMEM25 GABBR1 LLGL1 PSORS1C1 ASB18 H1-7 LYG1 SLC9C2 POLR1H KLHL29 MUC20 TSKU ANKRD7 TBX6 SAXO2 PGAP3 NAP1L5 GOLGA8H CTSS ANKRD36 UCK1 GAPVD1 ANKRD12 PAIP1 CENPV CD46 PLEKHA8 CSGALNACT2 TRAF3 NEIL2 IFT46 GSTO2 ANKRD36B PEBP1 ZFP90 TAS2R4 MAGI2 TMEM184B ADAT2 LYZ CDK10 PCK2 MAP3K3 SETD6 MTCH2 PLEKHM1 DNAH7 PSRC1 ZNF181 TIMM10 GANAB SMTNL1 CHFR ZNF34 SMIM8 LY6G5C ACTR8 CTSC ACP3 RNF4 ABCC5 ALDH16A1 RBM26 ADAM15 NAA38 SERPINC1 TRMT61B MRPL55 RANBP17 SLC51A POLR1D TARS2 DNMT3B PPP3CC PSMA4 CIAO3 SLC16A8 GBX2 WBP2 MAP1LC3A GOSR1 PACC1 CYSTM1 SPPL3 L3MBTL2 FIBP KANSL1 ANKS1A GOSR2 CTSW NFRKB GPR137C BBS4 HPS5 ACTN2 TXNL4A MRPL35 SPATA3 CCT8 SULT1A2 USP35 DNMBP NPM3 SGIP1 KMT2B WDR90 IMMT PROCA1 PDCD2 TDRKH SRR SPTSSB OMA1 DIAPH3 VTI1B LRRC2 SYT3 LRRC37A2 BTBD2 RPA1 DDX42 CRLF3 OVGP1 NDST3 PSMG1 THG1L BGLAP COX7A1 ZSCAN23 FAM194C TNKS SLC2A4 WNT7A PLEKHH1 AMT PCCB ZBTB4 NARS2 FMNL3 FRRS1L MISO1 ITIH4 DHODH LRIT2 ZDHHC3 AFG1L NPC1 SLC2A6 RMDN1 PSMG4 CFAP97D1 CYB5R3 RPF2 FBXO31 NLRP1 IL12RB1 SLC9D1 SLC2A4RG EMC9 PPFIA1 PCDHB12 UVSSA KDM7A CDK14 CDH12 ZSCAN21 C5orf34 LHFPL6 LARP6 C17orf107 TTC12 HMGCLL1 MC1R PPP1R14B RASGRP3 GNPAT ZKSCAN8 VWC2 DPYSL5 HRAS PCDHA9 LYRM4 PACS1 SH2B1 STAT2 CCDC88B INPP5E STEAP2 MKRN2 ARFRP1 NUP42 ANKRD26 TFEB HOMER2 MADD PRKCD TRIM72 SYNM PIERCE2 ARL17B SLC9A8 LINGO1 AKAP8 NOS1 TRIOBP SH3BGR DHRS7 WNT3A GDI2 ACP2 ZDHHC6 SPON2 ZNF140 MTIF3 PPP6C TMEM260 OGFOD3 ZNF112 PDZD8 HEATR5A WDR27 ELP1 THBS3 MAEA NRAP WBP2NL ACTR10 TMEM132E CDH1 DIS3L FASTKD1 LSM6 DHRS4 RPS20 FAHD1 C15orf40 ACTR1B ZWINT FCER1A SNPH ADCY10 FEM1C CPSF4 FOLH1 ZNF853 TTC9C PACSIN3 BPTF COA8 C11orf24 ZNF623 YWHAZ KCNAB3 PCDHA6 WDR86 INO80E KLHL36 BEND7 MSH3 TTC28 PYDC1 PPP4R1 GPR151 FAM193B ZNF517 MYADML2 TIGD5 PLEKHD1 ARHGEF12 SPATA33 PRR13 PDE7A DNAH1 CCDC25 TAFA1 SLC12A8 TOM1L2 ZNF44 PPP2R2D MRPL43 LY75 ABITRAM CTBP2 MYO15A HACE1 ZC3H8 ZNF512B SLC38A8 NBEAL2 STMN3 PRDX5 MCHR2 TMEM120B AMZ1 FGL1 SP1 NMT2 TRIM47 VPS9D1 RESF1 BICDL1 ROM1 TSHR REEP1 RPS23 BRD3 OLA1 ZNF202 MEIOB ARHGAP27 GTF2A1L GPR27 DCHS1 ANKRD45 LMF1 POLR1A VAMP2 CALCB LRRC1 IL33 AP4M1 SLC43A1 PCNX2 NPIPB7 ZNF471 TUB ARHGAP19 NMUR2 RPL7L1 PNOC NARF DZANK1 PCDHA3 TYW5 SCAP PSMB7 CDHR1 SLC25A17 CUZD1 AP3B2 ZBTB32 GPX1 SLITRK5 MPP2 HSDL1 PTGR3 NAGA IFT27 EMILIN3 UROC1 DRC8 BAIAP2 MLST8
